Paper: PMC7311321
Gene lists read by software from the paper's tables and supplementary files (Rummagene). Names were converted to human gene symbols, whatever the organism studied; row order is not kept.

Column: 38_2020_Article_1406.nxml--No
Caption: mean of age was 36 ± 13.9 years, the female-to-male ratio was 1.1, and 5**2**  Knowledge of participants about COVID-19 in a survey from Iran, 2020K1K2K3K4K5K6K7K8K9K10K11K12K13K14K15K16K17
Genes (11): KRT1, KRT10, KRT14, KRT15, KRT16, KRT17, KRT3, KRT4, KRT5, KRT7, KRT9
